Paper: PMC12146184
Source: Rummagene, which extracts columns of genes from supplementary tables. Genes are given as human symbols even where the study used another organism, and not in the table's order.

Column: Table1.docx-0-Gene_Symbol
Genes (11): VWA5A, CRY2, SLC2A1, TIMP1, RNASE1, APOD, SEZ6L2, PTK7, NR4A1, GPX3, CXCL10
